Source: Rummagene, which extracts columns of genes from supplementary tables. Genes are given as human symbols even where the study used another organism, and not in the table's order.

Genes (8): IL1A NLRP3 TNF IL6 PTGS2 TREM2 CCR7 IL1B
Column: 10753_2023_1868_MOESM1_ESM.docx-1-Gene_name
Caption: GSP against ALI. A workflow of this study is shown in Supplementary material (Fig. **S1**)  Supplementary file1 (DOCX 3362 KB)

Paper: PMC10673742
